Paper: PMC3192744
Source: Rummagene, which extracts columns of genes from supplementary tables. Genes are given as human symbols even where the study used another organism, and not in the table's order.

Column: 1477-7827-9-128.nxml--human_homologue
Caption: All known mouse Pate genes reside in a single cluster of 1.1**3**  Known mouse Pate genesPATE4PATE3PATE2PATE1ACRV1
Genes (5): PATE3, PATE2, PATE4, PATE1, ACRV1
